Source: Rummagene, which extracts columns of genes from supplementary tables. Genes are given as human symbols even where the study used another organism, and not in the table's order.

Genes (418): C1orf141, RAB34, PCSK6, GPM6B, SPIRE2, NANOG, TMEM88, GBX2, SLC40A1, LRP4, IGF1R, SLC24A2, GAST, FN1, MYL5, SETD7, MRC2, GABRB3, ARMH4, SRARP, GPR19, PHOSPHO1, ADAM19, RAB3B, LIX1L, VEGFB, AHNAK, MYC, PLP1, APOA1, LAMB2, TMEM131L, MMP2, NID1, GPR15LG, GPR161, KLB, MMP9, IL23A, KCNJ13, PNMA5, ZNF664, PTPRJ, PIK3R1, PLPP5, AASS, RXRA, PRAP1, RASGRP2, NODAL, TFPI2, MYO10, RRAS, ANKMY2, KRT19, POFUT4, KRT7, CCR8, ADD3, ANXA4, LAMA4, TMEM176B, LIPG, FGF13, RBM24, PRDM14, APOC3, WNT3, NEK7, TLN2, SLC35D1, COL18A1, CYP2E1, MYB, PITX2, DTX4, SOX2, MTTP, PYGL, TRPV2, PDGFRA, KLF17, CCDC28B, ELOVL7, DACT1, CACHD1, GASK1B, FGF4, B3GALNT1, ATP12A, ATP6V0D2, CNTNAP2, CAMKV, FOLR1, AKR1B10, UBE2J1, FAM89A, LARGE2, FRK, PTPRZ1, TMEM135, DLC1, ARHGEF25, ZFP36, FOXA2, COL4A2, TPK1, AQP11, TRIP6, COL1A2, LRRC58, ZNF518B, INA, EPHX3, ESRRG, PAGE2B, SOX17, REC8, OLFML2B, DOK1, GATA4, ALDH1A1, GSC, ITIH5, PTPN5, DENND2C, MAP2K6, IFI16, PLA2G12B, TGFB3, ADGRL2, LYPD6B, MS4A15, UTF1, CHST3, TRIB2, RTL9, CREB3L3, PCP4L1, CALD1, CDH3, CRIPTO, PRCD, VRTN, KLK6, CAVIN1, OPN1SW, LHFPL6, CDH2, CNR2, UCHL1, NEFL, PSEN2, NRCAM, GFRA3, SMARCA2, GLYCTK, RFLNB, GUCA2A, PLCXD3, FRMD4A, PAGE1, TFPI, FAM107B, BEND4, ITGA5, HNF1B, SPDYC, CPA2, CDC42EP1, P3H2, FLRT3, VASH2, BIN2, DEPDC7, SERPINF1, ME1, SP8, FXYD4, SLC7A11, DUSP4, GCNT2, TRIM2, IGFBP2, PXDN, TMPRSS2, CDCA7L, TLCD4, F2, CERS4, BMP6, GLS2, SLC25A12, LGALS3, LGALS2, CELA3B, KHDC3L, CEBPD, RHOBTB1, KLF8, IL17RD, TMEM98, FAM110B, PON2, ZNF462, FZD7, SERPINE2, FADS1, CYP11A1, FOXR1, AP1S2, NR2F2, LRCH1, TNFRSF8, COLEC12, TM6SF2, NRIP3, PTPRD, GDF3, THY1, EPHA4, ROR2, FOXJ1, CD70, GDF6, CHST11, CAMK2D, ASS1, CXorf65, TEX11, LAMA1, DDIT4L, FOSL2, CD59, JAZF1, ENO2, CDH11, HERC5, PHACTR2, STK31, FRZB, PTPN21, NID2, PMEPA1, PRR9, CXCL12, CLCA1, LGR5, FRMD4B, RILPL1, NPC1L1, MYL4, MAP4K1, KALRN, NAV1, WNT5B, SYNJ1, MEIS2, ALOX5, GGT1, TKTL1, SLCO2A1, AMOT, CLEC6A, ENPP1, ARHGEF10, CBR3, CHI3L2, PTK2B, FST, CAPN2, LDLRAD2, LRRN1, ZNF704, RAP1GAP2, RGN, IL1B, LRIG1, PHC2, USP3, SUSD3, MACIR, TRIM22, MARCKS, GUCA1A, CYP26A1, TMEM45B, SLC36A4, VTN, GATA6, ANKRD1, VENTX, CDHR1, PRTG, MYL3, AQP3, PECAM1, FAM162B, HSPB8, PI16, LEFTY1, MPEG1, ESRRB, ANG, ZIC2, NRGN, RNASE4, ANXA1, VSNL1, GABRQ, ACE, KLK4, ETV1, SPP1, NECTIN3, CCL26, SEMA4D, CECR2, ARGFX, MGLL, MYLIP, SASH1, COL4A1, PLCD1, CREB3L2, GSN, RGS5, PLEKHF1, SIAH2, CHN1, FKBP9, KRABD1, DUSP6, TNFAIP8, DNAH2, LIFR, CLDN19, AMOTL1, ARSL, TBL2, ITLN2, COL23A1, FXYD5, LYZ, ADM, RSPO3, CGAS, GAL3ST1, POGLUT3, PLAAT5, ZSCAN10, SPSB1, BMP2, RPRM, RASSF10, LEFTY2, FUT4, ISL1, MANBA, CPN1, SPIC, VWA5A, EFNB2, GPC6, EMP2, RIPOR2, RHOBTB3, GDPD2, HEBP1, NIPAL1, TNIP3, SALL2, ACOX2, ST6GALNAC1, SALL1, SERPINH1, UNC5B, P4HA1, RAVER2, B3GNT5, PLEK2, ALCAM, CALB1, FAM241B, S1PR2, IGF1, PEG10, ID2, RAB17, RUNDC3B, ABCA5, ADAMTS1, SIX4, IHH, CD200, MOGAT2, C1S, EVX1, C1orf21, SGPP1, PREX1, BCAR3, JCAD, ANOS1, LRP2, MUC21, DPP4, ENO3, SGMS1, RAB8B, AMOTL2, CREB3L1, CTSE, GATA5, ADD2, IFI6, CPEB4, HABP2
Column: pbio.3002162.s014.xlsx-conserved_species_spec_marker-gene
Caption: EPI; SPIC (ICM), NANOG (ICM/EPI) and BMP2 (ICM/PrE), NODAL (EPI) and GATA4 (PrE). See **S4 Table**  Phylogenetically conserved and species-specific expression markers of ICM, ICM/EPI, ICM/PrE, EPI, and PrE in the primate (e.g., human and macaque) blastocyst using orthologous set of genes.(XLSX)  Click here for additional data file

Genes (252): NAV1, CYP26A1, MUC21, TMEM88, NEFL, PTPRZ1, TPK1, GPM6B, INA, LRIG1, TEX11, TFPI, PLP1, POGLUT3, COL4A2, LYZ, GPR15LG, DTX4, NRGN, NRG1, SOX17, TMEM45B, GCNT2, ZNF462, SIX4, PLCD1, ZIC2, IL1B, GDPD2, KLB, RRAS, FST, SERPINE2, LIX1L, JAZF1, FAM162B, MPEG1, CD200, NRIP3, ALDH1A1, PLAAT5, CAMK2D, BCAR3, LIPG, BEND4, ATP6V0D2, IGFBP2, CDCA7L, AQP3, ADGRL2, CHI3L2, CALB1, RFLNB, LIFR, CLDN19, PI16, TMEM98, MMP9, EPHX3, MGLL, HSPB8, MYL5, PAGE2B, UNC5B, ROR2, LGALS2, CREB3L1, LRRN1, ARGFX, SLC40A1, PDGFRA, RASSF10, MYL4, ALOX5, P4HA1, SOX2, ESRRG, ENO2, PAGE1, GPR19, FXYD4, ACE, SALL2, FN1, GABRB3, SRARP, CNTNAP2, SMARCA2, GUCA1A, DACT1, LRP4, TNFRSF8, RPRM, NR2F2, FRZB, MEIS2, CECR2, MARCKS, PNMA5, RTL9, PHACTR2, RIPOR2, ENPP1, C1orf21, PRDM14, COL18A1, IFI16, KLK4, ASS1, ST6GALNAC1, TMEM131L, ADAM19, CALD1, FGF13, BMP6, SUSD3, VSNL1, MS4A15, IHH, WNT5B, CXCL12, FGF4, CCL26, HNF1B, MYB, DEPDC7, CNR2, PXDN, CYP2E1, SLC36A4, KRABD1, THY1, ANOS1, CHST3, EPHA4, COL4A1, APOC3, SLC24A2, CDH11, GAL3ST1, PRAP1, NIPAL1, CCR8, FOXA2, CDH2, PTPN5, TMEM176B, LAMA4, MYLIP, ITIH5, PLEK2, CAMKV, PMEPA1, SPIC, VWA5A, KLF8, RSPO3, P3H2, ZSCAN10, VRTN, PSEN2, FLRT3, VASH2, CGA, MMP2, LEFTY2, STK31, TBC1D30, RUNDC3B, DDIT4L, GSC, ME1, REC8, TFPI2, FXYD5, CBR3, UBE2J1, DENND2C, NID2, SLC25A12, LAMB2, KLK6, SETD7, UTF1, APOA1, ID2, LARGE2, KLF17, CLCA1, CAVIN1, BMP2, TRIP6, AKR1B10, KHDC3L, PLCXD3, TNIP3, IGF1, ANXA1, SEMA4D, IL23A, CD70, CXorf65, ITLN2, NODAL, ADD2, TRIB2, RNASE4, MTTP, TKTL1, DUSP6, C1S, GDF3, PREX1, PHOSPHO1, TGFB3, OLFML2B, HERC5, BIN2, RAVER2, AMOTL1, PITX2, FAM89A, TNFAIP8, GBX2, GLYCTK, UCHL1, COLEC12, ANG, PTK2B, FOXR1, NID1, ESRRB, SERPINF1, SLCO2A1, ETV1, MOGAT2, ATP12A, CLEC6A, KCNJ13, ITGA5, SP8, CREB3L2, MAP4K1, LEFTY1, GATA4, CTSE, SASH1, SPP1, FEZ1, ADAMTS1, CDH3, COL23A1
Column: pbio.3002162.s014.xlsx-genes_Cross_species_trajectory-Unnamed_0; pbio.3002162.s014.xlsx-genes_Cross_species_trajectory-gene_short_name

Genes (894): FAR2, TSPAN4, BMP4, TNFRSF1B, LYZ, CPN1, RUNX1, TSPYL4, CGB8, CLMP, DLGAP3, UQCC3, IRX3, HEBP1, KCTD20, PLPP1, SLC25A24, KCNJ13, PDCL3, ATP8B2, GNE, TTC5, TREML2, NMRK2, ALCAM, PTPN21, ARHGEF4, CPEB4, SEC24A, ADAM19, OC90, GPRC5C, PKP2, KLF8, GPR87, SLC2A3, ERP27, PYGL, CDH24, RIOK3, LGALS16, FOXR1, DCLK1, PABIR3, YAE1, ZNF69, SP8, CRYBB1, TMEM52B, FAM184A, ZYG11A, MSH6, MAP4K1, ATOSA, CYP11A1, RSPRY1, SAA1, C2CD5, COX4I1, FAM89A, CYP19A1, KCNN4, UBE2O, ADAMTS1, KLHL8, LAMA1, CLVS2, ACE, SYNE3, OPN3, ZDHHC11, ANXA5, USP13, TBX2, CELA3B, AP2B1, ADD3, OAZ2, HNF1B, COL18A1, MRPL1, MED12L, IL32, CRABP1, SLC35D1, LRIG3, GALNT7, FGF2, GRM4, ACTN1, HTRA4, HEY2, PRDM14, P2RY14, CHMP6, GSDME, CLDN19, NIPA1, RNF39, GUCA1A, PDLIM2, GALNS, ZNF664, NRIP1, FLRT3, KLB, JCAD, MEIS2, AFF4, APOA1, PTPN2, CGA, ANKMY2, PDZD2, GSTT1, ERVMER34-1, KYNU, DCAF4, ZBTB38, LY6E, ZFP36L1, PRKCH, BEND4, CGB7, TRPV2, SEMA7A, MYO10, NDUFV1, NET1, LITAF, LPCAT3, PNRC1, ENDOU, TEAD1, NODAL, MVP, PTPRD, SLC16A10, TFPI2, PRSS23, CDCA7L, NOTUM, RSPO3, MRC2, TCEAL9, SLC7A8, ARSL, BATF, PRXL2C, HHLA1, CPT1A, MYL4, PM20D2, PTPN5, PKM, ADGRG1, ETHE1, SLC16A2, PDIA6, CYP4X1, COL23A1, NR4A1, CAMKV, PRTG, IFI16, EPHA4, DEPDC7, JPT1, ENO2, DST, CDX1, MICB, PKP3, CNNM2, ZMYND8, TFCP2L1, H2BC17, NUCB1, APOBEC3G, CD47, PLD6, PRPSAP1, DLG5, MSRB1, GPD2, AP1S3, RELT, FRMD4A, RAB8B, MUC4, NRP1, HUNK, SLC39A5, HERC5, PRLR, CALM3, VSNL1, PPP1R12B, NOS2, AMOTL2, PRAP1, CDCP1, SRC, BCL2L1, GSTP1, RAB17, GABRE, SLC26A2, SYT2, TRIM2, MANBA, CAPN6, ZNF750, CTDSP1, NREP, KATNAL1, TTC39B, NRIP3, ZSCAN10, DERA, RFPL4B, MSI1, EXTL2, CFTR, LRRC58, CYRIA, IFITM1, TBC1D16, PLP1, TMSB4X, PGC, PRELP, LEFTY2, PBX4, CTSE, TCF25, PRSS8, SPPL2A, FBLIM1, CD200, ANK3, MMP9, MINAR1, MRGPRX1, ABHD4, ZNF439, ADGRL2, BAG5, STX3, F2, UGDH, CDC50B, AQP3, ATP1A4, TNFRSF21, NUDT15, TNIP3, SNX33, NEFL, GNPAT, SLC40A1, TM4SF5, SOX17, LGALS2, HSD3B1, ELOB, ALOX5, HAPLN1, PLBD1, IL36RN, P3H2, CYP2E1, LRRC2, MPP2, KCNE3, S100A10, ANPEP, CRISPLD2, SH3RF1, ATP12A, LGALS3, RNF103, CLEC1A, SNPH, HS6ST2, P2RY2, POU3F1, SKP2, DPPA5, ZP2, PLXNA2, HSPB8, PAK3, PHOSPHO1, SLC6A9, GCNT2, NDUFAF3, ATF7IP2, SRSF8, CNTFR, CGB5, CREB3L1, CSF3R, AFMID, CEP164, LIM2, MLLT11, CACHD1, ANKS1A, ABCD1, DIAPH2, EPAS1, GAL, CECR2, FOSB, ABHD6, SP6, TREM1, CD276, TSPO, CXCL12, PRUNE2, VTA1, MGAT4A, NMT2, SAMD8, RIPOR2, GRN, OXT, KATNBL1, VIL1, CCDC88B, SMPDL3B, COL4A1, MX1, SPIC, GATA4, SLC13A4, ACTC1, RXRA, KCTD11, SLC36A4, TFAP2A, BRD3, SERPINB8, SMAD9, NRG2, UTF1, KLF17, TSPAN13, SUSD2, POMC, HOPX, ROR2, PLIN3, FN1, CCL26, ENC1, ITGB3, CDKN1C, CYP2C18, CAMSAP2, IFITM3, APOBEC3D, LYPD1, ADGRF4, GABRB3, PRR9, AP1S2, AGPAT3, PTK2B, CD74, CHST2, P3H1, CHI3L2, MDGA2, GPR32, PICALM, SLC16A11, VWA5A, THSD1, GDPD2, LGALS13, DOK1, RHOBTB1, KLF9, ERVV-2, APOA5, GNA12, EGR2, VSIG2, NUGGC, ID2, STAMBPL1, LRIG1, SLC17A5, IL17RD, GRHL1, CYB5A, FAM110A, CA12, COCH, CCR8, TM6SF2, SIRAL2, ZCCHC24, SASH1, CXorf65, LGR5, AFF2, AVPI1, PAPOLA, TAF5, RNASE1, SDC2, CNR2, PINK1, SGMS1, SPRY1, AMOTL1, HMCN1, MANEA, TENT5A, CERS4, NACAD, DLG2, FADS1, DND1, PITPNM2, ZNF619, CPM, GCKR, GEMIN7, GLYCTK, GRIN2A, GALNT3, ZFHX3, GASK1B, ANKRD55, GNG2, CPZ, GPM6B, CDK6, ERVV-1, LAMA4, RGS5, CCNI2, SALL1, UAP1L1, PRKD1, TNFRSF19, RILPL2, MAFF, REC8, NHERF2, P4HA1, PITX2, HSPA1B, TIPARP, ST8SIA4, BIN2, CDH2, MTTP, CHST3, BOLA3, FOXA2, MN1, LHFPL6, CCDC80, HOMER3, PRDM11, CFLAR, EDNRB, SLC27A2, CELSR2, CALB1, KRT23, GDPD1, NPNT, DUSP4, FRZB, SLCO4A1, APOA2, MACIR, MMP2, PARD3, GPR78, ANG, PTN, HLA-DRB1, CREB3L2, FAR1, FSCN1, SLC25A39, ARHGEF10, UPP1, TBL2, CELA3A, TUBA1A, KDELR2, KCNJ16, COL21A1, PCSK5, EPHX3, CCKBR, TMEM123, ESRRB, TENM3, MME, GGT1, GAST, CALD1, SMAGP, SLC22A11, TGFB3, PGF, SH3BGRL2, CCND1, HSPA12A, ACSL1, ARID3A, DMBX1, BCL2L2, HIPK2, PMEPA1, GABBR1, IL15, CHMP7, DPPA2, TKTL1, PRR13, FCGBP, TMEM40, ANKRD36B, TMEM51, SGCE, SLC75A1, DYNLT3, WASF3, FADS3, SYNGR1, LYPD5, CD274, KHDC1L, TRIM61, DPP4, ZNF496, YAP1, ERBB4, RAP1GAP2, GADD45B, FBXL20, ST6GALNAC1, PTPN14, PGM2, ADM, PAG1, ABHD5, ANXA1, PDZK1, CARMIL1, PLPP5, ASRGL1, LIPG, IRS2, CBLB, ERVFRD-1, BACE1, MGST2, RIPOR1, VRTN, VASH2, FNIP2, GPNMB, DPPA4, FRMD4B, PIP4K2A, MYLIP, HABP2, MTMR14, DENND2C, ARX, SLC7A5, LYPD6B, TNFAIP2, GATA3, HSPG2, MT1A, ENG, KLK6, RFK, GPRC5B, CASKIN1, FKBP9, SLC12A2, LPIN1, FYB1, DRAXIN, MRAS, ADAMTS12, MROH6, LYN, GSC, MGLL, LEFTY1, HAP1, CCL2, CHST12, IHH, CNN2, KANK4, TNFRSF8, POLR3C, SELENOW, SYT13, PACS1, SLC19A1, PLOD1, ZNF275, NR4A3, BAG3, PID1, PSEN2, MBNL2, RPRM, AAMDC, TRIB2, PIK3C2B, GAREM1, FANCA, CADM1, ROBO2, ADAM8, THY1, S100Z, OTX1, TMEM88, SULT1B1, DSG3, POGLUT3, PTHLH, MOG, H2BC11, ACADS, PTPRE, LIX1L, HS6ST1, RASGRP2, ANKRD1, DNAJC5G, ERCC1, KCNMA1, RNASET2, SGPP1, PLA2G4F, TEX11, HOXB3, NFE2, HBEGF, DOCK8, MCAM, BMP2, ANKAR, QPRT, OSR2, GATM, PLEKHA6, PEG10, SLC66A3, OLR1, PAGE4, NANOGNB, ARF4, SYNJ1, MCC, APOBEC3B, IFI6, DGKD, PODXL, RNF31, DNMT3L, P2RY6, DPYSL3, CAMK2D, GSTM3, ADAMTS4, KRT19, GPR161, PNMA5, CDH11, NR2F2, FST, HMOX1, ZFYVE1, MID1IP1, FBN2, TERF1, COLEC12, NID2, IL6, PRSS1, SLC3A1, KALRN, VEGFA, CGAS, PHC1, SLCO2A1, GFPT1, ALDH1A1, MPP1, TMBIM4, PKIA, MSX2, STK10, PHACTR2, G6PC3, NEDD4L, AKAP13, CXCR6, KHDC3L, CMBL, NR1H4, TMEM131L, RET, H2AC25, RGS10, CBR3, VGLL1, PCBD1, TSC22D1, SDC1, DPF1, SERPINH1, ARL4C, INPP5D, TPM4, TBCD, TACC1, NAGA, GATA2, MAP3K5, H2AC8, PCLAF, SH3BP5, PHLDB2, DUSP5, CERS6, KLF7, ATP10D, AARS2, RAB15, ROBO1, ITIH5, SPATA13, ODF2L, CLEC6A, CDC42EP1, SLC7A3, NLRP7, TMC6, IL1R1, VASH1, GCNT3, ANXA3, CCR7, CD320, APOC1, DCTD, CEBPD, ZNF462, FAM162B, TMEM247, RILPL1, IGF1, ETV1, CREB3L3, HYAL1, AGPAT5, MAP1B, CSGALNACT2, CASQ1, SUSD5, NUS1, SBSPON, DLG3, KCNN2, SRPK2, RPS6KA2, VSIG10, APOC3, IRX4, LASP1, PYGB, WNT3, JAZF1, PHF19, CRIPTO, GRAMD2B, SPP1, C3orf52, BARD1, RBM46, PXN, PEMT, PBX1, CRYGD, CAPN13, SLC39A8, ESRRG, PYGO1, ABHD14A, C1orf198, CDR2L, ABHD12B, CHN1, FAM124B, FBLN1, PHACTR1, CITED2, SIAH2, FABP3, UCP2, ALPL, GPCPD1, PLPP2, PDPN, TGFBR2, ARHGAP33, SH2D4A, ARHGAP24, YPEL2, DNAJB6, TLL2, CDH3, TCF7L2, AAAS, ATXN1, SNX8, COL4A2, PLCD1, SRI, FXYD5, SERTAD4, TINAGL1, S1PR2, KRABD1, BCL2L15, HMGA2, NXN, IL34, DAB2IP, LGR6, PLEKHA7, GUCA2A, IFRD1, QPCT, GJB1, SLC38A3, MYL3, NRXN3, HLCS, ADAM9, NMU, TMBIM1, ITGA5, NME4, STOM, BMP7, GDA, GRAMD2A, GREM2, CD70, MUC15, PLA2G12B, N4BP2, PRSS3, HS3ST1, SLC38A1, H2BC12, SPRY4, BCL11B, PMEL, BMP6, TNFAIP8, RCBTB1, PARD6B, XPR1, SRSF12, GDF3, C2orf72, UBE2J1, CRIPTO3, SYNPO, TOR1B
Column: pbio.3002162.s013.xlsx-ICM_EPI_PE_markers-Unnamed_4
Caption: positions in the trajectory to our defined human ICM, PrE, and EPI (see also **S3**)  Expression markers of ICM, ICM/EPI, ICM/PrE, EPI, and PrE in the human blastocyst.(XLSX)  Click here for additional data file

Genes (229): GATA2, PDGFRA, ELOVL6, CTTNBP2, SP6, CRIPTO, FBP1, PRPS1L1, SLC1A3, DHRS3, KIAA1217, DUSP9, SERPINH1, FAM151A, FGFR1, HCCS, TTC39B, CEACAM1, PNP, VCAN, SLC7A4, GNG10, SLC16A2, PLSCR1, SLC16A9, GPX2, GALNT10, H1-0, CSTF2, BMP2, TSPAN15, PNRC1, PIM2, CD24, SFRP1, ENPEP, ZNF280A, TRIM59, PHOSPHO1, UNC5B, NENF, ABCG2, FABP3, ASNS, SLC6A8, HSD17B7, LGALS2, UTF1, LIMCH1, VENTX, TJP3, LBH, ADGRG6, GABBR2, HMGB3, PSTPIP2, NANOG, RNF113A, SH2D4A, EXOSC4, H3-5, NRGN, IER3, MAGEB2, SAT1, ARHGAP10, FCHO1, FOXR1, LETM1, LAS1L, ACP3, GREB1L, EOLA2, STARD10, GCM1, MSN, EGLN3, XAGE3, BHLHE40, S100P, B3GNT7, WDR45, NOCT, ANKRD55, PLPP2, CTBP1, RBMX2, PWWP2B, AHCYL2, ETV4, LRP2, ADAM15, RGS13, MYL11, ZC3HAV1, MBOAT1, ATP8B2, HKDC1, MAN1C1, BIK, KMT5A, ZNF814, HAUS7, LGALS1, SPRY2, GIP, AKNA, IFITM1, MAGEC2, ZNF622, BAMBI, DAB2, ANKRD45, ZNF704, CD82, HMGCS1, RAB31, TWIST1, SH3GL3, KHDRBS3, TMEM37, TACSTD2, STEAP1, PDCL3, DHCR7, SPIC, C8orf33, MED10, SEMA6D, GAB2, TMEM97, LYZ, CAVIN1, PTN, CEACAM6, TMPRSS13, RAB25, UACA, GPKOW, STS, ATP6AP1, HBA1, ARPC4, HSPB8, PLOD2, PAGE5, EPHA4, L1TD1, NOL12, JCAD, C4BPB, PHLDA1, ENO2, GAGE1, MAG, TUBB2B, PDCD7, NKX3-1, WLS, PIN4, ACE2, FMR1NB, SLC35F6, RBP7, LAMA4, SLC35F2, PAGE2, APOBEC3D, CD320, DLX3, VCX3A, GM2A, S100A6, CAPN5, PALLD, SLC7A2, EFR3B, HAS2, PROS1, APOE, CPSF4L, RBBP7, AXIN2, CDHR1, BAIAP2L2, CALD1, S100Z, C2orf68, LRP4, MGST1, VCX, SLC11A2, ALAS1, MYO18A, TSR2, BCL3, XYLT2, UQCC3, C1orf115, IFI16, UQCC4, BTN1A1, PLCB4, BRD3, MRPL36, TMPRSS2, GDF3, MAPRE2, ACOT9, PRSS3, HBA2, NTMT1, ETV1, SLC19A2, PPP1R14A, NKAP, GPRC5C, TFDP2, CRYBG2, PRPS1, CCR8, STARD4, IL6R, LYPD3, UST, ALAD, GPRC5B, DPF3, ADK
Column: pbio.3002162.s012.xlsx-ICM_NCC_preTE_marker_genes-gene
Caption: cluster shown in (C) (AUC cutoff >0.90) (for the full list of genes see **S2 Table**)  The 235 marker genes as molecular signatures of the individual clusters at E5 blastocyst (ICM, NCC, and Pre-TE).(XLSX)  Click here for additional data file

Paper: PMC10281584 (part 2 of 2)
